Paper: PMC12810793
Source: Rummagene, which extracts columns of genes from supplementary tables. Genes are given as human symbols even where the study used another organism, and not in the table's order.

Column: pone.0338567.s017.xlsx-Sheet1-Unnamed_8
Genes (6): ATP7B, BTAF1, DRC2, TMEM236, UGT1A7, UGT1A8
